Paper: PMC8408166 (part 1 of 4)
Source: Rummagene, which extracts columns of genes from supplementary tables. Genes are given as human symbols even where the study used another organism, and not in the table's order.

Column: 41418_2021_786_MOESM1_ESM.docx-1-Gene
Caption: The following antibodies were used: anti-PRMT5 (ab**1**)  Supplementary File 1
Genes (10): CTNND2 DENND2B FOXK2 GAPDH MME PTK2 PTPRJ RBBP6 SKP1 TET1

Column: 41418_2021_786_MOESM1_ESM.docx-3-Identified_proteins
Caption: The following antibodies were used: anti-PRMT5 (ab**1**)  Supplementary File 1
Genes (7): DDB1 GATAD2B MTA2 OGT PRMT5 RBBP7 WDR77

Column: 41418_2021_786_MOESM2_ESM.xlsx-MTA1-Gene
Caption: the DNA was amplified, labeled, and then sequenced (GEO accession number: GSE130194). Using a HiSeq**2**  Supplementary File 2
Genes (2387): A4GALT AADACL2 AADACL3 AANAT AARSD1 AASS ABCA2 ABCA5 ABCB10 ABCB9 ABCC10 ABCC3 ABCC5 ABCD2 ABCD3 ABCF1 ABCG1 ABHD16B ABHD3 ABHD8 ABI2 ABI3BP ABITRAM ABL1 ABR ACACB ACAD10 ACAD11 ACAT1 ACKR2 ACKR4 ACKR5 ACOD1 ACSBG1 ACSBG2 ACSF3 ACSM1 ACTA1 ACTG1 ACTR1A ADAM12 ADAM22 ADAMTS10 ADAMTS13 ADAMTS20 ADAMTS6 ADAMTSL1 ADAMTSL4 ADARB2 ADCY8 ADD2 ADGRA3 ADGRB1 ADGRD1 ADGRE5 ADGRG1 ADGRL1 ADK ADO ADORA1 ADPGK ADSL ADSS1 ADTRP AFAP1L2 AGA AGAP2 AGBL2 AGL AGPAT2 AIF1L AIFM2 AIM2 AK5 AKAP13 AKAP6 AKAP8 AKIRIN1 AKNAD1 AKR1B10 ALCAM ALDH1A1 ALDH1A2 ALDH1L1 ALDH1L2 ALDH2 ALG9 ALK ALKAL1 ALKBH2 ALKBH3 ALOX15 AMBP AMBRA1 AMMECR1 AMN1 ANAPC1 ANAPC7 ANGPT1 ANK3 ANKFN1 ANKFY1 ANKIB1 ANKLE2 ANKRD1 ANKRD13A ANKRD18A ANKRD26 ANKRD28 ANKRD29 ANKRD36 ANKRD7 ANKS1A ANLN ANO10 ANO2 ANO6 ANP32A ANTXR1 ANXA4 ANXA6 AOAH AOPEP AP1AR AP1S2 AP3D1 AP3S1 APBA2 APOBEC3A APOH APPL2 APRT ARAP1 ARB2A ARF3 ARFGEF1 ARFRP1 ARHGAP12 ARHGAP26 ARHGAP28 ARHGAP39 ARHGAP42 ARHGAP9 ARHGDIB ARHGEF19 ARHGEF28 ARHGEF33 ARID1A ARID3B ARL16 ARL2 ARL8A ARMH1 ARSA ARSF ARSI ARX ASAP1 ASB8 ASCL3 ASH1L ASPN ASZ1 ATAD1 ATAT1 ATF2 ATG4D ATG7 ATL1 ATM ATN1 ATOSA ATP11B ATP13A1 ATP13A3 ATP13A4 ATP1A1 ATP2A2 ATP2C1 ATP2C2 ATP5MF ATP5PF ATP6V0A1 ATP6V0A2 ATP6V0A4 ATP6V0D2 ATP6V1E2 ATP8B3 ATPAF1 ATRX ATXN10 ATXN2 ATXN7 ATXN7L1 ATXN7L2 AXL AZIN2 B3GNT5 B4GALNT4 B4GALT3 B4GALT6 B9D1 BAHD1 BAIAP2 BAIAP2L1 BAIAP3 BANK1 BANP BAP1 BARD1 BAZ2A BBC3 BBX BCAM BCAN BCAR1 BCAS1 BCKDHB BCL11A BCL2L13 BCL7A BCLAF3 BCO1 BCOR BDH1 BDNF BEGAIN BEST3 BFSP2 BHLHE41 BHMT2 BICDL1 BIN1 BIN3 BLM BLMH BMP8A BMPR1B BNIP5 BOLA2B BORCS8 BPIFB4 BPNT1 BRAF BRCA1 BRD1 BRD10 BRD4 BRF1 BRICD5 BRME1 BRWD1 BST1 BTBD16 BTNL3 BTNL9 C10orf90 C11orf68 C11orf86 C12orf76 C19orf25 C19orf33 C1D C1QL1 C1QTNF4 C1orf198 C1orf226 C1orf53 C1orf74 C2CD4C C2CD5 C3 C4B C5 C5orf58 C6orf52 C7 C9orf57 CA1 CA12 CAAP1 CABS1 CACHD1 CACNA1C CACNA2D2 CACNA2D4 CACNG7 CACUL1 CAD CALB1 CALCOCO1 CALM3 CALR3 CAMK2G CAPG CAPN12 CAPN3 CAPNS1 CAPZA1 CAPZA2 CARHSP1 CARM1 CARMIL1 CASKIN1 CASP14 CASQ2 CAST CATSPERT CBFA2T2 CBFA2T3 CBLC CBLL1 CBX5 CBX8 CC2D1B CCAR1 CCDC12 CCDC124 CCDC144A CCDC146 CCDC148 CCDC150 CCDC171 CCDC180 CCDC186 CCDC200 CCDC30 CCDC33 CCDC34 CCDC51 CCDC59 CCDC69 CCDC73 CCDC82 CCDC86 CCDC88A CCDC88B CCDC91 CCIN CCKBR CCL2 CCL28 CCM2 CCNE2 CCNT1 CCNY CCT2 CD163 CD163L1 CD244 CD248 CD276 CD2AP CD300LF CD36 CD46 CD47 CD6 CD96 CDC40 CDH1 CDH15 CDH9 CDHR3 CDIP1 CDK10 CDK5RAP2 CDKL1 CDKN1C CDKN2AIP CDO1 CDON CDR2 CDR2L CDRT4 CEACAM5 CELA2B CELF3 CEMIP2 CEP135 CEP152 CEP170 CEP41 CEP72 CEP95 CERCAM CERK CFAP276 CFAP36 CFAP70 CFAP92 CFH CFHR1 CGB7 CHAF1B CHCHD2 CHCT1 CHFR CHIC2 CHMP3 CHMP6 CHRDL2 CHRM3 CHRNA2 CHRNA3 CHST11 CHST8 CHUK CIART CILP2 CIMAP1C CIMIP2A CIMIP6 CIT CKAP4 CKB CLCN1 CLDN14 CLDN23 CLEC10A CLEC18B CLEC4C CLIC2 CLIP1 CLIP2 CLIP4 CLK4 CLMB CLN3 CLPS CLPX CLRN3 CLTC CLVS1 CMAS CMIP CMTM4 CNBD1 CNGB1 CNIH3 CNOT9 CNR2 CNRIP1 CNTN5 CNTN6 COG4 COG5 COL11A1 COL16A1 COL18A1 COL1A1 COL20A1 COL27A1 COL28A1 COL4A2 COL5A1 COL8A2 COL9A3 COLGALT1 COLGALT2 COP1 COPS3 COQ4 COQ5 CORIN CORO1C CORO7 COX11 COX16 COX18 COX6C CPA5 CPB1 CPD CPLANE1 CPNE2 CPNE4 CPOX CPSF7 CR2 CRB1 CRB2 CREB3L2 CREM CRHR1 CRIM1 CRISP2 CROCC CROCC2 CRX CRYAB CRYBA1 CRYZL1 CSF2RA CSF3 CSHL1 CSMD3 CSNK1A1 CSTB CSTF3 CTC1 CTDNEP1 CTDSPL CTDSPL2 CTNNA1 CTNNA2 CTNND2 CTSE CTSS CTTNBP2 CUEDC1 CUX1 CWF19L1 CXCR4 CXXC5 CYB5D1 CYCS CYP19A1 CYP1A1 CYP2A6 CYP2B6 CYP2C8 CYP2J2 CYP39A1 CYP3A7 CYP4B1 CYREN CYSLTR2 CYSRT1 CYTH1 DAB1 DAO DAPK1 DAPK3 DARS1 DAZAP1 DBNDD1 DCBLD2 DCHS1 DCN DCTD DCTN1 DCTN3 DCUN1D1 DDAH1 DDR2 DDX23 DDX31 DDX51 DDX60 DDX60L DECR1 DENND2A DENND2B DENND3 DENND5A DEPDC5 DERL1 DES DESI2 DGAT1 DGAT2 DGKH DHRS7B DHRSX DHX30 DHX33 DHX40 DHX57 DIO2 DIP2C DKK3 DLAT DLEC1 DLG2 DLG4 DLGAP2 DLGAP4 DMXL1 DNAAF10 DNAH14 DNAH17 DNAH3 DNAJB11 DNAJB2 DNAJC11 DNAJC17 DNAJC5B DNHD1 DNM1L DNM2 DNM3 DNMT1 DOCK2 DOCK6 DOCK7 DOCK9 DOP1B DPEP1 DPF2 DPH6 DPM1 DPM2 DPP9 DPY30 DPYS DPYSL2 DRC4 DSCAM DTWD2 DTYMK DUS1L DUS2 DYNC2I1 DYNLT2B DYRK1A DYRK4 DYSF EAPP EBF1 EBLN1 ECE2 ECHDC3 ECHS1 ECPAS EDF1 EDRF1 EED EEF1A1 EEF1AKMT2 EEF1D EEF2K EFCAB6 EFTUD2 EGFL7 EGFL8 EGFLAM EHBP1L1 EIF2AK3 EIF2D EIF2S2 EIF3B EIF3C EIF3H EIF3L EIF4B EIF4EBP2 EIF4G3 EIPR1 ELANE ELAVL3 ELF5 ELMO1 ELMO3 ELOVL1 ELP1 ELSPBP1 EMB EMC3 EMID1 EML3 EML4 ENAH ENDOU ENPP2 ENTPD6 EPAS1 EPCAM EPCIP EPG5 EPHA2 EPHA6 EPHX3 EPN2 EPN3 EPRS1 EPS8 EPYC ERCC6L2 EREG ERFL ERGIC1 ERI3 ERICH3 ERO1A ESR1 ESRRG ESYT2 ETF1 ETFA ETS2 ETV4 EVI5L EVL EWSR1 EXOC4 EXOC6 EXOSC10 EXOSC7 EXOSC9 EXTL1 EYS F2 F2RL1 F2RL3 F5 FABP6 FAM107B FAM110B FAM120B FAM135A FAM135B FAM151B FAM161A FAM171A1 FAM184A FAM193B FAM204A FAM217A FAM222A FAM222B FAM227B FAM50B FANCA FANCC FAP FAR2 FARP1 FARP2 FARS2 FAT4 FBH1 FBN1 FBN2 FBXL20 FBXL7 FBXO11 FBXO21 FBXO34 FBXO48 FBXW7 FBXW8 FCHO2 FEM1B FERMT2 FES FGF1 FGFR4 FGGY FGL1 FHAD1 FICD FIS1 FKBP15 FKBP5 FLNB FLOT1 FLYWCH1 FMN2 FNBP1 FOLH1 FOSB FOXA1 FOXD1 FOXD3 FOXD4L1 FOXJ2 FOXK2 FOXN1 FOXRED2 FRG1 FRS3 FSHR FSIP2 FTSJ3 FUBP3 FUT3 FXR1 FYB1 FYCO1 FYTTD1 FZD2 FZD7 G3BP2 GAGE12H GALNT10 GAMT GAPVD1 GARNL3 GARRE1 GAS2L3 GAS6 GATAD2B GATC GBA2 GBP5 GCC2 GCLM GCNT2 GCSAM GCSH GDAP1 GDF15 GDF3 GEMIN5 GEMIN8 GFI1 GFM1 GGN GHR GINS2 GIPR GK GK5 GLDC GLI3 GLOD4 GLS GLYATL2 GLYR1 GM2A GMDS GMEB2 GNAO1 GNB2 GNB3 GNG2 GNL1 GNL2 GNS GOLGA1 GOLGA2 GOLGA6A GOLGA8A GOLGA8F GOLM2 GOLT1B GON4L GPAM GPATCH2L GPATCH8 GPHRA GPI GPLD1 GPR107 GPR137 GPR143 GPR20 GPR52 GPR61 GPX6 GRAMD1C GRAMD2A GRAMD4 GRAP2 GRB10 GRID1 GRID2IP GRIN2A GRM4 GSAP GSDMB GSE1 GSN GSPT1 GSTK1 GSTT2B GTF2IRD1 GTF2IRD2 GTF2IRD2B GTF3C3 GTPBP4 GYG2 GZMB H1-0 H1-10 H1-8 H3-4 HACD3 HADH HAL HAP1 HAPLN2 HAUS5 HBA1 HDAC11 HDAC5 HDAC6 HDHD3 HDHD5 HDLBP HEATR5B HEATR6 HECTD1 HECTD3 HECTD4 HELB HELLS HELT HERC1 HERC3 HEXD HEY1 HHAT HIBCH HINFP HIP1R HIVEP3 HJV HLA-C HLA-DPA1 HMCN1 HMCN2 HMGA1 HMGXB3 HNRNPH1 HOXA13 HOXA2 HOXA3 HOXB3 HOXC5 HP1BP3 HPS4 HPSE2 HRC HROB HSD17B12 HSD17B4 HSD17B6 HSPA9 HSPB2 HSPB3 HTR2A HTRA1 HYAL4 HYCC1 HYCC2 HYDIN IBSP IBTK IDI1 IFFO1 IFI44 IFIT1 IFT38 IFT52 IGBP1C IGF2BP2 IGF2BP3 IGFBP7 IGSF9 IL17REL IL1R1 IL23R IL2RG IL36G IL4R ILDR1 ILF2 IMP3 IMPA2 IMPACT INAFM2 INAVA INHBE INPP5B INPP5D INTS1 INTS2 INTS3 INTS5 INTU IP6K2 IPO13 IPO5 IPO8 IQCM IREB2 IRX4 ISG20 ITCH ITFG2 ITGA2B ITGAD ITGB5 ITGB7 ITPKA ITPR2 ITPRID1 ITSN1 IWS1 JAK1 JAKMIP2 JAZF1 JCAD KANK2 KASH5 KAT6A KAT7 KATNBL1 KATNIP KCNA6 KCNB1 KCNG1 KCNH2 KCNIP4 KCNJ12 KCNMB3 KCNN3 KCTD1 KCTD6 KDELR3 KDM1A KDM1B KDM2B KDM4C KDM5A KDM5B KDM7A KIAA0319L KIAA1217 KIAA1671 KIAA2013 KIF18B KIF1B KIF21A KIFAP3 KIRREL1 KLF12 KLHL11 KLHL27 KLHL36 KLK15 KLRD1 KMT2C KMT2E KNTC1 KPNA3 KRCC1 KREMEN1 KRI1 KRT15 KRT28 KRT4 KRT6B KRT71 KRT76 KRT8 KRTAP24-1 KSR2 KTN1 KXD1 L1CAM L3MBTL1 LAMA1 LAMA3 LAMA5 LAMC1 LANCL2 LATS1 LBX2 LCE1E LCE2B LCP1 LEMD1 LEMD2 LEMD3 LEPR LGALS3 LGALS7B LGALS9 LGALS9B LGALS9C LGR4 LHFPL2 LHX2 LHX4 LHX8 LIG1 LIG3 LIMS1 LIMS3 LIN9 LITAF LMAN2 LMAN2L LMBR1 LMF1 LMO1 LMO4 LMO7 LOC102725191 LOC124904411 LPAR6 LPCAT1 LPCAT3 LPP LRBA LRP2BP LRP4 LRRC23 LRRC24 LRRC28 LRRC36 LRRC43 LRRC49 LRRC69 LRRC7 LRRC8B LRRK1 LSG1 LTA LTBP3 LTBP4 LYPD2 LYSMD2 LZTS3 MACF1 MACROH2A1 MAD1L1 MADCAM1 MAF1 MAFB MAFF MAL2 MAMLD1 MAMSTR MAN2A1 MAP1S MAP2K2 MAP2K5 MAP3K1 MAP3K13 MAP3K4 MAP4 MAPDA MAPK1IP1L MAPK9 MAPKAP1 MAPKAPK5 MARCHF5 MASP1 MAST2 MAST3 MAST4 MATCAP1 MATN2 MAU2 MAZ MBD3L2B MBIP MBOAT1 MBTPS1 MC1R MCCC2 MCEE MCF2L2 MCM10 MCM3AP MCM4 MCM7 MCRIP2 MCRS1 MCU MDGA1 MEAF6 MED15 MED20 MEF2C MEF2D MEGF10 MEGF6 MEGF8 MEGF9 MEI1 MEIKIN MEIOC MEIS1 MEIS3 MELTF MEOX1 METAP1D METTL16 METTL21A MFF MFNG MGAM MGAM2 MGAT4C MGRN1 MIA3 MICU1 MIDEAS MIDN MINPP1 MIX23 MKLN1 MKNK1 MKNK2 MLEC MLKL MLXIPL MME MMP15 MNDA MOB1A MOGAT2 MOGS MON1B MORF4L1 MOS MOV10 MOV10L1 MPHOSPH9 MPND MPP1 MPRIP MPZ MRAS MROH6 MRPL17 MRPL19 MRPL20 MRPL24 MRPL4 MRPL9 MRTO4 MS4A3 MS4A8 MSH2 MSL2 MSR1 MT4 MTA3 MTCH1 MTF2 MTHFD2 MTIF3 MTMR14 MTMR3 MTO1 MTRF1 MTSS1 MTUS1 MUC13 MUC16 MUC3A MUC4 MUC6 MUCL1 MUS81 MYBL2 MYBPC2 MYCBP2 MYDGF MYH2 MYH8 MYH9 MYL2 MYL6B MYLK3 MYMX MYO18A MYO1B MYO1E MYO1H MYO3A MYO7A MYO7B MYOZ3 NAALADL2 NACA NAMPT NANOG NANOGNB NANOS3 NAP1L1 NAPEPLD NAT1 NBEAL2 NBR1 NCF1 NCF2 NCK1 NCMAP NCOA2 NCOR1 NDEL1 NDRG1 NDRG4 NDST1 NDUFAF7 NDUFB1 NDUFB10 NDUFB2 NDUFB4 NEBL NECAB1 NECAB2 NEK11 NELFE NEMP1 NEO1 NEURL1 NEXN NFAT5 NFATC3 NFE2 NFIC NFKBID NFS1 NFYC NHP2 NHS NIBAN1 NIFK NINJ2 NIPAL1 NIPSNAP3A NKAIN4 NLN NLRC5 NMD3 NMT1 NOC3L NOL6 NOL8 NOP10 NOP58 NOTCH2 NOTCH4 NOX4 NOXA1 NPIPA1 NPIPA3 NPIPB12 NPIPB4 NPIPB5 NPLOC4 NPNT NPRL3 NPTX1 NR2C2 NR2F6 NR3C1 NR3C2 NR4A1 NRCAM NREP NRG2 NRIP3 NRXN3 NT5C NT5C3A NT5DC1 NT5DC3 NTSR1 NUCB2 NUDC NUDCD3 NUP133 NUP160 NUP205 NUP37 NUP85 NUP98 NUPR2 NUTM2G NVL NXF1 NXNL2 NYX OBP2B OBSCN OCLN ODR4 OGFOD3 OLA1 OLAH OLFM2 OLFML2A OPA1 OPA3 OR10V1 OR11A1 OR1K1 OR1L3 OR2A2 OR2AT4 OR2B2 OR4A47 OR4M2B OR51A2 OR51I2 OR52A1 OR5C1 OR5F1 OR6C2 OR8G1 OR8G5 ORAI2 ORC1 OSBP2 OSBPL9 OSCP1 OSTN OTX1 P3H2 P4HA2 PACS1 PAG1 PAK1 PALLD PALS2 PAM PANK2 PAPOLA PARG PARL PARN PARP14 PARP15 PARP2 PARP4 PARP9 PATJ PATZ1 PAXIP1 PBX1 PCDHB8 PCDHGA6 PCDHGA7 PCID2 PCIF1 PCNX2 PCSK1 PCSK4 PCSK9 PCYOX1 PCYT1B PDCD11 PDCD2 PDCD6IP PDCD7 PDE4C PDE6G PDE9A PDGFRB PDHA1 PDIK1L PDLIM1 PDLIM3 PDSS1 PDZRN4 PECR PELI3 PENK PER1 PER3 PERP PEX11G PEX6 PFDN1 PFKFB3 PFKP PFN3 PGAP4 PGC PGK1 PGLYRP2 PGM5 PHACTR1 PHF14 PHF7 PHGDH PHKA2 PHPT1 PHYHD1 PHYHIP PHYKPL PI4KB PIERCE1 PIEZO1 PIGH PIGR PIK3R4 PILRB PIP PIP5K1A PIR PITPNM2 PITRM1 PKD1L1 PKNOX1 PKP3 PLA2G2D PLA2G4C PLA2G4E PLA2G6 PLAAT3 PLB1 PLBD1 PLCG2 PLCH1 PLCZ1 PLEKHA4 PLEKHG5 PLEKHH2 PLEKHM1 PLEKHM3 PLEKHS1 PLIN2 PLK5 PLS3 PLSCR4 PLVAP PLXDC1 PLXNB2 PNPLA5 POC1B PODNL1 PODXL2 POFUT1 POLA1 POLA2 POLDIP2 POLDIP3 POLK POLR2B POLR2F POLR2J POLR3A POLR3B POLR3G POLRMT POM121L2 POMT1 POMT2 POMZP3 POPDC1 POPDC3 POR POT1 POTEB2 POU2F1 PPARG PPCDC PPFIBP1 PPIH PPIL2 PPIL4 PPIL6 PPIP5K1 PPP1CC PPP1R13L PPP1R14B PPP1R3A PPP1R9A PPP2CB PPP2R2A PPP2R3C PPP3CC PPP5C PPP6R3 PRB4 PRDM12 PRDM14 PRDM7 PRELID3B PRKACA PRKACB PRKACG PRKCA PRKCE PRKCI PRKCQ PRKRIP1 PRLR PRODH PRPS1 PRR20B PRR20C PRR20D PRR20E PRR23E PRR5L PRRG1 PRRX1 PRSS16 PRSS21 PRSS3 PRSS57 PSD PSD4 PSENEN PSG11 PSMB7 PSMD10 PSMD2 PSME4 PSMG4 PSTPIP1 PTCD3 PTGES2 PTGFRN PTGR1 PTK2 PTK7 PTP4A3 PTPN11 PTPN20 PTPRD PTPRF PTPRJ PTPRO PTPRQ PTPRR PTS PWP2 PWWP2B PXDNL QPRT QRICH1 QTRT1 R3HDM2 RAB11FIP2 RAB21 RAB26 RAB31 RAB34 RAB4B RAB6A RAB8B RABEP2 RABGAP1 RABGAP1L RABL6 RAD17 RAD54B RALY RALYL RANBP17 RANGAP1 RANGRF RAP1GAP2 RAPGEF1 RAPGEF3 RAPGEF4 RAPGEF6 RARS1 RASSF2 RAVER2 RB1CC1 RBBP6 RBBP8 RBFOX3 RBIS RBM19 RBM22 RBM26 RBM4 RBM42 RBM47 RBM4B RBPJ RC3H2 RCBTB1 RCHY1 RCN1 RCN2 RDH11 RDH13 RELCH REPS1 RERE RFC1 RFC2 RFC4 RFX2 RFX7 RGPD1 RGPD6 RGPD8 RGS14 RGS18 RGS2 RGS22 RGS3 RGSL1 RHBDF1 RHCG RHOBTB1 RHOBTB3 RHOG RHOT2 RHPN2 RIC8B RIF1 RIGI RIMS2 RINL RIPOR2 RMDN1 RMDN2 RNASEH2C RND1 RNF10 RNF111 RNF126 RNF166 RNF170 RNF215 RNF217 RNF34 RNFT2 RNPC3 ROR1 RORC RPAP2 RPH3A RPL11 RPL14 RPL22L1 RPL24 RPL3 RPL30 RPL31 RPL35 RPL3L RPRD1B RPS15A RPS19 RPS2 RPS6KB1 RPS6KC1 RPS6KL1 RPS8 RRM1 RRM2B RRP1 RRP7A RSRP1 RSU1 RTN4RL1 RUBCN RUFY2 RUNDC3B RUNX1T1 RUVBL1 RWDD3 RYK S100A2 S1PR4 SACK1H SAGE1 SAMD12 SAMD4A SAMD5 SAMM50 SANBR SAP30 SART1 SATB1 SBDS SBNO2 SCAND3 SCAPER SCARB1 SCFD1 SCGB3A1 SCMH1 SCML4 SCN4A SCN8A SCRN1 SCRN3 SCUBE3 SDHA SEC14L1 SEC31A SEC31B SEC61A1 SEC61A2 SECISBP2 SECISBP2L SECTM1 SEL1L SELENOT SEMA3D SEMA3F SEMA5A SEMA7A SEMG1 SENP5 SENP8 SEPHS1 SEPTIN7 SERINC2 SERP1 SERTAD3 SESN1 SET SETD2 SF3A1 SF3B3 SFPQ SFT2D2 SFTPB SFXN1 SFXN4 SFXN5 SH2B3 SH3KBP1 SH3PXD2B SH3RF2 SHARPIN SHC2 SHCBP1 SHISA4 SHISA9 SHKBP1 SHROOM1 SHROOM2 SHROOM3 SIAH1 SIDT1 SIGLECL1 SIL1 SIM2 SIN3A SIPA1L3 SIRAL2 SIRT3 SKIL SKP1 SLA SLC12A7 SLC12A9 SLC13A3 SLC15A2 SLC16A12 SLC17A5 SLC17A8 SLC1A7 SLC22A14 SLC22A2 SLC22A23 SLC23A1 SLC25A16 SLC25A24 SLC25A29 SLC26A3 SLC26A7 SLC26A9 SLC2A4RG SLC2A8 SLC30A2 SLC34A1 SLC35C1 SLC35E1 SLC35F6 SLC35G6 SLC36A4 SLC37A3 SLC39A12 SLC39A9 SLC41A1 SLC44A1 SLC44A2 SLC45A3 SLC47A1 SLC4A7 SLC5A6 SLC6A13 SLC6A4 SLC71A2 SLC7A5 SLC7A8 SLC8A2 SLC9A3 SLC9B1 SLC9C1 SLCO1A2 SLCO1B3 SLFNL1 SLIT1 SLIT3 SLMAP SMAP2 SMARCC1 SMARCE1 SMCHD1 SMG1 SMG5 SMG6 SMG7 SMIM12 SMIM3 SMNDC1 SMOC1 SMS SMYD3 SNAP23 SNAP47 SND1 SNED1 SNRNP48 SNX10 SNX8 SNX9 SOCS6 SORBS3 SORCS1 SORCS3 SORT1 SOS2 SOX10 SOX17 SPAG8 SPANXA1 SPANXA2 SPATA1 SPATA13 SPATA16 SPATA24 SPATA25 SPATA31C1 SPATA9 SPATC1 SPATS2 SPDYE12 SPDYE2 SPECC1 SPEF2 SPESP1 SPG11 SPG21 SPHK1 SPICE1 SPIDR SPINDOC SPINK5 SPOCK1 SPPL3 SPRYD3 SPTBN1 SRBD1 SRC SRCAP SRD5A3 SREBF1 SRP54 SRPK2 SRRM1 SS18L1 SSBP2 SSBP3 SSC4D ST3GAL1 ST3GAL5 ST3GAL6 ST6GAL1 ST6GALNAC2 ST6GALNAC6 ST8SIA4 STAG1 STAMBP STAP2 STARD6 STAT3 STAT6 STK10 STK24 STK3 STK33 STK4 STMND1 STOML1 STON1 STRC STRN3 STT3B STX17 STX1B STX5 STX8 STXBP1 STXBP5L SUCNR1 SULF1 SULT2A1 SULT2B1 SUMF2 SUMO3 SUN5 SUPT20H SV2C SVIP SVOPL SYCE2 SYCP2L SYCP3 SYN3 SYNC SYPL1 SYS1 SYTL5 TAB3 TAF1 TAF2 TAMALIN TANC2 TANGO6 TAPT1 TARBP1 TAS2R1 TAS2R4 TAS2R40 TAS2R42 TAX1BP3 TBC1D12 TBC1D15 TBC1D28 TBC1D2B TBC1D31 TBC1D8 TBC1D9B TBCD TBL1X TBR1 TBX1 TBX21 TBX6 TCAP TCERG1 TCF25 TCF7 TCTN3 TDRD9 TEDDM1 TEKT2 TENT4A TENT5B TERF2 TERT TET1 TEX14 TEX35 TEX50 TFAP4 TFEC TG TGDS TGM1 THBS3 THEM5 THOC2 THOC7 THSD4 THSD7A TICAM2 TIE1 TIFAB TIGAR TIMELESS TIMM13 TIMM9 TJP2 TLE2 TLE3 TLE4 TLK2 TLR9 TM9SF2 TMC5 TMED5 TMEM101 TMEM106B TMEM106C TMEM120B TMEM121 TMEM123 TMEM132A TMEM135 TMEM141 TMEM14B TMEM14C TMEM156 TMEM170B TMEM184B TMEM198 TMEM219 TMEM225B TMEM259 TMEM266 TMEM39B TMEM50B TMEM54 TMEM59 TMEM62 TMEM71 TMEM74 TMEM89 TMEM94 TMIGD3 TMOD3 TNFAIP2 TNFRSF11B TNFRSF6B TNFSF12 TNFSF4 TNK2 TNKS TNNI3 TNRC18 TNS4 TOGARAM2 TOM1L2 TOMM7 TOP2A TOP3A TOR3A TP53BP1 TP63 TPCN1 TPI1 TPP2 TPPP TPRG1 TPSB2 TPSD1 TRAF1 TRAF2 TRAP1 TRAPPC10 TRAPPC11 TRAPPC6B TRAPPC9 TRIM10 TRIM28 TRIM37 TRIM38 TRIM43B TRIM66 TRIM69 TRIM8 TRIO TRIP6 TRIQK TRMT44 TRMT61B TRPA1 TRPC4AP TRPC7 TRPM1 TRPM3 TRPM7 TRPV2 TRPV6 TRUB2 TSC1 TSC2 TSC22D1 TSHB TSHR TSLIG1 TSLIG3A TSLIG3C TSPO TSR1 TSSK1B TTC16 TTC17 TTC27 TTC28 TTC38 TTC39A TTLL11 TTLL5 TTLL7 TUBA1A TUBA4A TUBB2B TUBB4A TUBGCP4 TULP2 TWIST2 TXNDC5 TXNL4A TXNRD1 TYK2 U2AF1 UBA5 UBAC2 UBALD1 UBALD2 UBAP1L UBAP2 UBE2D4 UBE2L3 UBE2O UBE2Z UBE3B UBE3D UBR1 UBR2 UBR3 UBR4 UBR5 UBXN2A UBXN2B UEVLD UFC1 UGGT2 UHRF2 UNC13A UNC13D UQCC1 UQCR11 USP17L11 USP17L17 USP17L21 USP17L25 USP17L27 USP17L30 USP22 USP25 USP32 USP34 USP42 USP43 USP45 USP6NL USP7 USP8 UST UTP25 UTRN UTS2B UVRAG UXS1 VAMP5 VAMP8 VANGL1 VAPB VAV1 VAV3 VCP VDAC1 VEZT VGLL1 VIPR1 VIPR2 VMP1 VN1R5 VOPP1 VPS13A VPS13B VPS13D VPS26A VPS26C VPS39 VPS41 VPS45 VPS50 VPS53 VPS8 VRK2 VSIG10 VWDE VXN WASHC1 WBP1L WDFY3 WDFY4 WDR12 WDR13 WDR35 WDR41 WDR45B WDR47 WDR53 WDR64 WDR72 WDR75 WDR86 WFDC3 WFDC5 WIPI1 WNK1 WNK2 WNT4 WNT5A WSCD2 WWC1 WWC2 WWP1 WWTR1 XPA XPO5 XPO6 XRCC2 XRRA1 YBX3 YEATS2 YES1 YIF1A YIF1B YIPF2 YJU2B YPEL2 YTHDC2 YTHDF2 YWHAB YWHAE ZAN ZBTB14 ZBTB20 ZBTB24 ZBTB4 ZBTB45 ZBTB47 ZBTB49 ZBTB7B ZBTB9 ZC3H18 ZC3H4 ZC3HAV1L ZCCHC8 ZDHHC20 ZER1 ZFAND2B ZFAT ZFC3H1 ZFP36L2 ZFP37 ZFPM2 ZFTA ZFTRAF1 ZFYVE9 ZHX1 ZHX3 ZIK1 ZKSCAN2 ZMAT3 ZMYND8 ZNF106 ZNF16 ZNF19 ZNF215 ZNF217 ZNF219 ZNF263 ZNF30 ZNF394 ZNF439 ZNF45 ZNF487 ZNF491 ZNF510 ZNF512B ZNF536 ZNF541 ZNF558 ZNF572 ZNF577 ZNF611 ZNF613 ZNF627 ZNF629 ZNF638 ZNF644 ZNF689 ZNF692 ZNF695 ZNF707 ZNF76 ZNF780B ZNF800 ZNF875 ZNG1A ZNG1C ZNG1F ZSCAN31 ZSCAN32 ZYG11B ZZZ3
